Paper: PMC7302061
Gene lists read by software from the paper's tables and supplementary files (Rummagene). Names were converted to human gene symbols, whatever the organism studied; row order is not kept.

Column: Table_5.XLSX-Sheet1-Supplementary_Table_5_Correlation_between_splicing_factor_and_AS_events_P_0_001
Caption: splicing factors and the most significant survival-associated AS events (p < 0.001) in TNBC (**Supplementary Table 5**)  Click here for additional data file
Genes (5): SF3B1 FMR1 PTBP2 SFPQ HNRNPU
